Paper: PMC9532393 (part 2 of 5)
Source: Rummagene, which extracts columns of genes from supplementary tables. Genes are given as human symbols even where the study used another organism, and not in the table's order.

Column: 41467_2022_33558_MOESM7_ESM.xlsx-Sheet1-Strengthened_loop_anchor_gene
Caption: more loop-mediated cis-element interaction occurs in low DoD region (Fig. 5b). Upon infection, about 186**4**  Supplementary Dataset 4
Genes (1958): A4GNT, AANAT, ABCA4, ABCA7, ABCA9, ABCB11, ABCB9, ABCC1, ABCD3, ABCE1, ABCF1, ABCG1, ABHD12, ABHD13, ABHD17C, ABHD2, ABLIM1, ABRA, ABTB2, ABTB3, ACKR2, ACOT9, ACSBG2, ACSL1, ACSL3, ACSL4, ACSS3, ACTB, ACTR10, ADA2, ADAM9, ADAMTS13, ADAP2, ADCY2, ADGRD1, ADGRE1, ADGRE3, ADGRF1, ADGRF3, ADGRF5, ADGRG2, ADHFE1, ADIPOQ, ADK, ADM5, ADPRH, AEBP2, AFF1, AFF4, AFTPH, AGAP1, AGO2, AGPAT3, AGPAT4, AGPAT5, AHCY, AHI1, AHR, AHRR, AJUBA, AK1, AK4, AK8, AKAP13, AKR1E2, AKT3, ALAS2, ALDH1A2, ALG3, ALG5, ALKAL1, ALKBH8, ALOX5, ALOX5AP, ALPK2, ALPK3, ALYREF, AMBRA1, AMD1, AMOTL1, AMPD3, AMZ1, ANAPC11, ANAPC5, ANGEL2, ANGPT2, ANK3, ANKFY1, ANKH, ANKRD11, ANKRD26, ANKRD28, ANKRD33B, ANKRD44, ANKRD46, ANKS1A, ANLN, ANO10, ANP32B, ANPEP, ANTXR1, ANTXR2, ANXA13, ANXA2, ANXA4, ANXA5, ANXA6, AP1B1, AP3M1, AP3M2, AP3S2, AP4B1, AP4E1, AP4S1, APBB1IP, APBB2, APH1B, APLP2, APOL3, AQP8, AQR, AR, ARB2A, ARF1, ARF3, ARF4, ARHGAP10, ARHGAP18, ARHGAP22, ARHGAP26, ARHGAP30, ARHGAP31, ARHGEF12, ARHGEF7, ARHGEF9, ARID1A, ARID1B, ARID5B, ARL6IP6, ARMC9, ARMCX3, ARMH3, ARMH4, ARNT, ARNT2, ARPIN-AP3S2, ARRDC5, ARSI, ART3, ARTN, ARV1, ARX, ASAP1, ASAP2, ASB1, ASB15, ASTL, ASTN2, ATAD1, ATF3, ATF6B, ATF7IP2, ATG10, ATG13, ATG14, ATL3, ATP11B, ATP1A1, ATP2B1, ATP6V0A4, ATP6V1H, ATP8B4, ATP9B, ATXN1, ATXN10, ATXN1L, ATXN2, ATXN7, ATXN7L2, AUH, AUTS2, AVIL, AXDND1, AZIN1, B4GALT5, BABAM2, BACH1, BAD, BAHD1, BANK1, BARHL1, BASP1, BAZ1A, BAZ2B, BBOF1, BBS5, BBS9, BCAR1, BCAT1, BCKDK, BCL2, BCL2A1, BCL2L12, BCL2L13, BECN1, BET1, BICC1, BICRA, BIN2, BKGD, BLM, BLMH, BLZF1, BMP8B, BMPER, BNC2, BNIP3L, BPIFC, BRPF3, BRWD1, BTD, BTNL2, C10orf105, C14orf93, C16orf96, C17orf113, C1S, C1orf50, C22orf42, C2orf42, C2orf69, C4orf36, C5orf34, C6orf120, C9, C9orf72, CA10, CA12, CA3, CAB39, CACFD1, CACNB4, CALD1, CAMK1D, CAMK2A, CAMSAP1, CAP1, CAPN11, CAPN7, CAPRIN1, CAPS2, CAPSL, CAPZA1, CAPZB, CARD16, CARD19, CARS1, CASP1, CASP2, CASP7, CASR, CATSPERE, CATSPERZ, CBL, CBLB, CCDC159, CCDC181, CCDC3, CCDC30, CCDC50, CCDC68, CCDC69, CCDC80, CCDC85B, CCIN, CCL1, CCL13, CCL26, CCNY, CCR2, CCR3, CCR7, CCSAP, CD164, CD200R1L, CD48, CD52, CD83, CD99L2, CDC14B, CDC37, CDC42EP3, CDCA2, CDH19, CDH23, CDIP1, CDIPT, CDK12, CDK14, CDK15, CDK19, CDK6, CDK9, CDKL3, CDKN2AIP, CDKN2C, CEBPD, CECR2, CELA1, CELF2, CENPV, CEP112, CEP20, CEP350, CEP43, CEP68, CEP85, CERS6, CERT1, CFAP100, CFAP206, CFAP61, CFD, CFDP1, CFH, CGAS, CHAT, CHD1L, CHD2, CHD8, CHERP, CHKA, CHP1, CHRNA2, CHST11, CHST14, CHST2, CHST7, CHSY1, CHSY3, CHURC1-FNTB, CIDEB, CISD2, CLASP2, CLDN1, CLDN12, CLDN16, CLEC16A, CLEC17A, CLEC3B, CLIC1, CLIC4, CLK3, CLMN, CLOCK, CLPB, CLUL1, CMTM4, CNBD1, CNNM2, CNOT10, CNPY3, CNR2, CNTN4, CNTROB, COG4, COL13A1, COL21A1, COL22A1, COL23A1, COL26A1, COL4A2, COLEC10, COLGALT1, COMTD1, COQ8A, CORO1C, CPD, CPEB1, CPEB2, CPEB3, CPLX2, CPLX4, CPQ, CPT1C, CRACDL, CREB3L1, CREG1, CRIM1, CRK, CRYBG2, CSDE1, CSF2RB, CSMD3, CSPG4, CSRNP1, CTIF, CTNNA1, CTNNB1, CTSB, CTSH, CTSK, CTSO, CTSS, CTTNBP2NL, CUBN, CUL1, CUL9, CUX1, CUX2, CWC15, CXCL11, CXCL8, CXCR5, CXXC5, CYLD, CYP19A1, CYP1B1, CYP7B1, CYRIA, CYS1, CYTH3, CYTIP, DAAM1, DAB1, DAB2, DAD1, DAGLB, DAP, DAPK2, DCAF6, DCBLD1, DCDC2B, DCHS2, DCLRE1B, DCTN4, DCUN1D2, DDAH2, DDI2, DDX20, DDX23, DDX27, DDX31, DDX46, DDX6, DDX60, DDX60L, DENND11, DENND1B, DENND5A, DENND6A, DESI1, DGKQ, DGUOK, DHCR7, DHRS1, DHRS3, DHRS9, DIAPH1, DICER1, DIDO1, DISP1, DNAH12, DNAH14, DNAH3, DNAJC15, DNAJC2, DNASE2, DNM3, DNPH1, DOCK10, DOCK11, DOCK4, DOCK5, DOCK9, DPYD, DPYSL2, DRC1, DRC8, DSCAML1, DSE, DTHD1, DTNA, DTNBP1, DUOX1, DUSP10, DUSP5, DUSP6, DVL3, DYM, DYNC1H1, DYNC1I1, DYNC2I2, DYRK1A, DZIP1L, DZIP3, E2F7, EBF1, ECE2, ECHDC1, EDC3, EDEM2, EDEM3, EEF1AKMT3, EEF1B2, EEPD1, EFNA5, EGLN1, EGR2, EIF2AK2, EIF2B5, EIF3I, EIF4H, ELANE, ELAVL1, ELF1, ELK3, ELMO1, ELMO2, EMG1, EMILIN2, ENAM, ENOSF1, ENPP2, ENTPD1, EPAS1, EPB41L4A, EPDR1, EPHX2, EPHX4, EPS15L1, EPS8, EPSTI1, ERBB4, ERC2, ERGIC2, ESD, ESRRA, ESRRB, ETNK1, ETS1, ETS2, ETV6, EVI5, EVL, EXD1, EXOC6, EXOSC7, EXOSC8, EXOSC9, EXTL1, EXTL3, EYA3, EZH2, FAF1, FAM107B, FAM110B, FAM110D, FAM117A, FAM120A, FAM120AOS, FAM151B, FAM228B, FAM229B, FAM53B, FAM89A, FANCA, FAP, FAR2, FASTKD1, FBXO10, FBXO24, FBXO28, FBXO32, FBXO34, FBXO42, FBXO43, FBXO7, FCHO1, FDFT1, FDX1, FER1L6, FERMT3, FGD3, FGD5, FGF10, FGF2, FGF20, FGFR1, FGGY, FHAD1, FHIP1A, FHOD3, FIBP, FIRRM, FKBP15, FLRT2, FMN1, FNDC7, FNTB, FOSL1, FOXK1, FOXO3, FOXP1, FOXP2, FPGT-TNNI3K, FRA10AC1, FRY, FST, FUBP1, FUCA1, FURIN, FXYD5, FYN, FYTTD1, GABRA6, GABRB2, GADD45GIP1, GAK, GALC, GALM, GALNT2, GAPT, GAPVD1, GAS2L1, GAS7, GATA1, GATAD2B, GBP2, GBP3, GBP4, GBP5, GBP7, GCH1, GCLC, GCLM, GCN1, GDNF, GEN1, GFPT1, GHDC, GIGYF1, GINM1, GLCE, GLDC, GLI3, GLIPR1, GLIPR1L1, GLIPR1L2, GLIPR2, GLIS3, GLMN, GLRX, GLS, GLYR1, GM2A, GMCL1, GMEB1, GMPS, GNA12, GNB2, GNB4, GNB5, GNL1, GON7, GOPC, GPC3, GPCPD1, GPM6B, GPR107, GPR137, GPR141, GPR18, GPR55, GPR85, GPRC5A, GPX4, GRAMD4, GRB2, GRHL2, GRM1, GRM5, GRPR, GRSF1, GSK3A, GSR, GTF2E1, GTF2E2, GTF2H1, GTF3C5, GTPBP10, GTSF1, GUK1, GZF1, H2AC25, H2BC26, HABP4, HACD2, HACL1, HARBI1, HBG2, HCAR1, HCAR3, HCRT, HDAC1, HDAC6, HDAC9, HDHD2, HEATR3, HEATR5A, HEATR5B, HEBP1, HECA, HECW1, HEG1, HEMGN, HERC1, HERC4, HERC5, HERC6, HGD, HGSNAT, HIBADH, HIF1A, HIGD1A, HIPK1, HIPK2, HIVEP3, HK2, HMCN1, HMG20A, HMGB1, HMGCL, HMGCS1, HMGN1, HMGN3, HMOX2, HNF4G, HNRNPA0, HNRNPA3, HNRNPF, HNRNPH3, HNRNPLL, HNRNPU, HOMER1, HOMER2, HOXA10, HOXA9, HPCAL1, HPS5, HS3ST3A1, HSD17B11, HSD17B12, HSD17B6, HSD3B7, HSF2BP, HSPD1, HSPE1, HSPE1-MOB4, HTR1A, HUWE1, ICAM1, ICAM3, ICE2, ID2, IDI2, IDO2, IER3IP1, IFI44L, IFI6, IFIH1, IFIT2, IFITM2, IFNG, IFNK, IFT54, IFT74, IGF1R, IGFBP1, IGFBP4, IGFBPL1, IL10RA, IL17RC, IL17RE, IL1R1, IL1R2, IL1RN, IL20RB, IL4R, IL6, IL7R, ING2, INKA2, INO80D, INPP5K, INSM1, INTS6, IPCEF1, IPO11, IPO4, IQGAP3, IQUB, IRAG1, IRF2BPL, IRF8, IST1, ITCH, ITGA4, ITGB1, ITGB1BP2, ITGB5, ITM2B, ITPK1, IWS1, JAK1, JAM2, JAML, JARID2, JAZF1, JMJD1C, KALRN, KANK4, KAT5, KAT6A, KAT7, KATNA1, KCMF1, KCNAB2, KCND3, KCNH4, KCNK4, KCNMA1, KCNMB3, KCTD1, KCTD8, KDM2A, KDM4B, KDM4C, KDM4D, KDM7A, KIAA0232, KIAA1143, KIAA1217, KIAA1549, KIAA1958, KIF13A, KIF15, KIF22, KIF26B, KIF2A, KIF3C, KIFBP, KIT, KLF1, KLF13, KLF2, KLF6, KLF7, KLHDC10, KLHDC9, KLHL12, KLHL41, KMO, KMT2A, KMT5B, KPNA1, KRABD1, KRR1, KRT83, KRT86, KRTAP5-8, KRTAP5-9, KYNU, L3MBTL3, LACTB, LACTB2, LAMA3, LAMC1, LAMP1, LAMP2, LAMTOR4, LANCL2, LARGE1, LAT2, LCE3D, LCMT1, LEMD3, LEPROTL1, LETM2, LHFPL2, LIFR, LIG4, LIMK1, LIN7A, LIPA, LIPC, LIPJ, LIPM, LITAF, LMBRD2, LMO7, LMTK2, LOC107986837, LOC400499, LPAR3, LPCAT3, LPGAT1, LPIN1, LPIN2, LPP, LRCH4, LRP8, LRRC32, LRRC36, LRRC3B, LRRC53, LRRC8C, LRRC8D, LRRK2, LSM4, LSR, LTB4R2, LYN, LYPLAL1, LYRM1, MACF1, MACROH2A1, MAD1L1, MAFG, MAGI2, MAIP1, MALT1, MAML1, MAML2, MAP3K21, MAP3K4, MAP3K5, MAP3K7, MAP3K7CL, MAP3K8, MAP4K3, MAPK6, MAPKAP1, MAPKAPK3, MAPKBP1, MAPRE2, MARCHF1, MARCHF3, MARCHF8, MARCKSL1, MASTL, MAX, MAZ, MB21D2, MBD2, MBNL1, MBNL2, MBOAT4, MBP, MCCC1, MCM10, MCOLN2, MCPH1, MCTP1, MCTP2, MDFIC, ME1, ME3, MED1, MED16, MED17, MEF2C, METTL14, METTL3, MEX3C, MFGE8, MFHAS1, MFN1, MGA, MGAT4A, MGAT4B, MGRN1, MICAL3, MINDY3, MISP, MIX23, MKLN1, MKX, MLIP, MLLT1, MMP1, MMP16, MMP20, MOB1A, MOB3B, MOV10, MPV17L2, MPZL1, MR1, MREG, MRFAP1, MRFAP1L1, MRPL33, MRPL42, MRPL44, MRPL52, MRPS30, MRTFA, MSANTD3, MSH3, MSR1, MT1B, MT2A, MTARC1, MTARC2, MTBP, MTF2, MTG2, MTHFD1, MTHFD1L, MTHFD2, MTO1, MVB12B, MVP, MX1, MX2, MXD1, MYCBP2, MYO10, MYO18A, MYO1E, MYO7B, MYOF, MYOM1, N4BP2, NAA25, NAALADL2, NADSYN1, NAIF1, NALF1, NAMPT, NAPB, NAT10, NBEA, NBEAL1, NBPF1, NBR1, NCAM1, NCCRP1, NCF4, NCK2, NCKAP1L, NCMAP, NCOA2, NCOA3, NCOA7, NCOR2, NCS1, NDST1, NDUFA5, NDUFAF6, NDUFB4, NDUFC1, NDUFS1, NDUFS4, NEDD4, NEDD4L, NEDD9, NEIL2, NET1, NEU3, NFAT5, NFE2L2, NFIA, NFIL3, NFKB1, NFU1, NIBAN1, NIM1K, NIN, NKD1, NKIRAS2, NLN, NLRC5, NME1, NME1-NME2, NME2, NME4, NME7, NME8, NOL10, NONO, NOP9, NOSIP, NOX3, NPL, NR6A1, NRG3, NRP2, NSL1, NSMAF, NSMCE1, NSMCE2, NT5C2, NT5E, NTAQ1, NTN1, NUFIP1, NUMA1, NUP133, NUP153, NUP98, NUSAP1, NXF3, OASL, ODF2, ODR4, OGDH, OGDHL, OLA1, OLFML1, OLIG1, OMA1, OPN3, OPN5, OPRM1, OSBPL1A, OSBPL2, OSBPL3, OSBPL8, OSGIN2, OSTN, OTOGL, OTUD1, OTUD4, OTUD7A, OVCH1, OXCT1, P2RX4, P3H1, PAFAH1B1, PAG1, PAK4, PALLD, PALM2AKAP2, PAPOLG, PAPSS2, PARP10, PARP12, PARP9, PAX2, PAX5, PBX1, PCBP1, PCCA, PCDH10, PCDHB2, PCDHGA1, PCDHGA10, PCDHGA11, PCDHGA12, PCDHGA2, PCDHGA3, PCDHGA4, PCDHGA5, PCDHGA6, PCDHGA7, PCDHGA8, PCDHGA9, PCDHGB1, PCDHGB2, PCDHGB3, PCDHGB4, PCDHGB6, PCDHGB7, PCDHGC3, PCM1, PCNP, PCNX1, PCNX3, PCOLCE, PDE12, PDE1C, PDE3B, PDE4A, PDE4B, PDE4C, PDE4D, PDE4DIP, PDE6C, PDE8A, PDE8B, PDHX, PDP1, PDZK1IP1, PEAK1, PECR, PEF1, PEX26, PEX6, PGAP1, PGLS, PGPEP1, PHACTR2, PHEX, PHF10, PHF11, PHF12, PHIP, PHKA2, PHLDA2, PHLPP1, PHTF2, PHYHIPL, PI15, PI4K2B, PIGC, PIGL, PIGV, PIK3CA, PIK3CB, PIK3CG, PIK3R3, PIKFYVE, PIPOX, PKHD1, PKIG, PLA2G4A, PLAGL2, PLB1, PLCB1, PLCG2, PLEC, PLEKHA2, PLEKHA5, PLEKHF2, PLEKHH3, PLPP3, PLPPR1, PLXDC2, PMAIP1, PMPCB, PNMA2, PNN, PNPLA1, PNRC1, POC5, POFUT1, POLA1, POLI, POLK, POLR3H, POMK, POPDC2, POU2F2, PPA1, PPARGC1B, PPFIBP1, PPIF, PPIL3, PPIL6, PPIP5K2, PPL, PPM1B, PPM1E, PPM1H, PPM1J, PPM1K, PPP1CB, PPP1R10, PPP1R3C, PPP2R2A, PPP2R5C, PPT1, PRDM1, PRDX6, PREPL, PREX1, PRICKLE1, PRIM1, PRKAG2, PRKAR2A, PRKCA, PRKCG, PRKCH, PRKCI, PRLR, PRMT1, PRMT6, PRPF3, PRPF38B, PRPF40A, PRR12, PRRC2C, PRRG2, PRRT2, PRSS12, PRSS53, PSD3, PSEN1, PSEN2, PSMA1, PSMA5, PSMB2, PSMC2, PSMD13, PSME3IP1, PSTPIP2, PTAFR, PTCHD4, PTCRA, PTGER2, PTGES3, PTGFRN, PTGR1, PTK2B, PTPN12, PTPN2, PTPRC, PTPRD, PTPRG, PTPRJ, PTPRN2, PTPRQ, PTPRR, PTTG1IP, PTTG1IP2, PUM2, PUS10, QKI, QPRT, QSOX1, RAB11A, RAB11FIP3, RAB18, RAB20, RAB21, RAB2A, RAB31, RAB3A, RAB3D, RAB7A, RAB8B, RABGAP1L, RABIF, RABL3, RAC1, RACK1, RAD23A, RAD51B, RAI14, RALA, RALGDS, RANBP3L, RAP1A, RAP1B, RAP1GAP2, RAPGEF1, RAPGEF2, RARB, RASAL2, RASGEF1B, RASGRF1, RASGRF2, RAVER1, RB1, RBBP8, RBM23, RBM25, RBM26, RBM47, RC3H1, RCAN1, RCAN3, RCOR1, RCOR3, RCSD1, RD3, RDH10, RDH11, RECK, REL, RETREG3, REV3L, REXO4, RFTN2, RFX2, RFX6, RGL1, RGS1, RGS17, RGS20, RGS3, RGS9, RHBDD2, RHEB, RHOBTB3, RHOC, RHOH, RICTOR, RIF1, RIN3, RMDN2, RMI2, RND3, RNF11, RNF111, RNF121, RNF125, RNF141, RNF146, RNF17, RNF2, RNF207, RNF213, RNF216, RNF34, RNGTT, RNLS, ROBO2, RP1, RPAP3, RPL14, RPL22, RPN2, RPRD1B, RPRD2, RPRM, RPS27L, RPS6KA5, RPS6KC1, RPTOR, RPUSD3, RRAS2, RREB1, RRM2B, RRP1, RRP15, RSPO3, RTCB, RTN3, RUBCN, RUFY3, RUFY4, RUNX1, RUNX2, RUSC2, RYBP, S100A10, SAE1, SAMD4A, SAMD9L, SAMSN1, SAR1A, SAT1, SAV1, SBNO2, SCAF8, SCAMP1, SCCPDH, SCGB2A2, SCIN, SDCBP, SDE2, SEC14L5, SEC24A, SEC24D, SEL1L2, SELE, SELENOI, SELL, SENP7, SERINC3, SERPINB13, SERPINE1, SERPINE2, SESN1, SESN3, SETBP1, SETD5, SETDB2, SEZ6, SF3B3, SFSWAP, SFT2D1, SFT2D2, SGK3, SGSH, SH2B3, SH2D3C, SH3BP5, SH3KBP1, SH3PXD2B, SH3RF1, SH3RF2, SHB, SHCBP1, SHF, SHLD1, SHOC1, SHQ1, SIK1, SIPA1L2, SKP2, SLA, SLC11A2, SLC12A8, SLC13A3, SLC17A5, SLC19A2, SLC1A3, SLC1A4, SLC20A2, SLC22A15, SLC24A3, SLC25A19, SLC25A25, SLC25A37, SLC26A1, SLC26A11, SLC26A5, SLC27A6, SLC28A2, SLC29A1, SLC2A6, SLC30A2, SLC31A1, SLC31A2, SLC35D2, SLC35D4, SLC35E1, SLC35F3, SLC35G2, SLC35H1, SLC36A1, SLC37A1, SLC37A3, SLC43A2, SLC4A5, SLC5A4, SLC6A7, SLC7A11, SLC7A7, SLC9A5, SLC9A7, SLC9A8, SLC9D1, SLFN11, SLFN12, SLFN13, SLITRK4, SLMAP, SMAD3, SMAD5, SMAD7, SMAP2, SMARCA2, SMC6, SMG1, SMIM19, SMIM20, SMIM3, SMIM35, SMIM7, SMS, SMYD3, SNIP1, SNRK, SNRNP27, SNTB1, SNTG1, SNX6, SOAT1, SOCS1, SOCS2, SORCS1, SOX4, SP100, SP110, SP140, SP9, SPAG1, SPAG17, SPAG9, SPART, SPAST, SPATC1, SPATS2, SPECC1L, SPEF2, SPEN, SPG11, SPIDR, SPIRE2, SPP1, SPRED2, SPRY1, SPRY2, SPTAN1, SPTY2D1, SQLE, SQSTM1, SRD5A1, SRF, SRGAP3, SRSF3, SS18, SSBP1, SSBP4, SSH1, ST18, ST20-MTHFS, ST3GAL1, ST3GAL2, ST3GAL3, ST6GAL1, ST6GALNAC6, ST7, ST7L, ST8SIA4, ST8SIA5, STAG2, STAG3, STAMBP, STAU1, STAU2, STEAP1B, STIP1, STK17A, STK26, STK38, STK40, STKLD1, STPG1, STRN3, STX12, STX18, STX1B, STX2, STX8, SUGCT, SULF2, SUMF1, SUMO3, SURF2, SURF4, SUSD1, SVIL, SYNJ2, SYNPO2, SYPL2, SYT9, SZRD1, TAB2, TACC1, TAF11, TAF1D, TAFA3, TAGAP, TANK, TAOK2, TAOK3, TBC1D1, TBC1D14, TBC1D22A, TBC1D2B, TBC1D31, TBC1D4, TBC1D8, TBCB, TBK1, TBX15, TBXAS1, TCEA1, TCF4, TCF7L2, TDO2, TENM2, TENT2, TENT4B, TERF2, TET3, TEX10, TFAP2C, TFB1M, TFEC, TG, TGDS, TGFB2, TGM2, THAP2, THRB, THSD7A, THUMPD3, TIA1, TIAM2, TIMM44, TIMP2, TIPE3, TJP2, TLR1, TLR6, TM4SF20, TM9SF1, TM9SF4, TMCC3, TMEFF1, TMEM108, TMEM116, TMEM123, TMEM144, TMEM165, TMEM175, TMEM205, TMEM219, TMEM229B, TMEM234, TMEM255A, TMEM38A, TMEM41B, TMEM51, TMEM60, TMEM68, TMEM72, TMIGD1, TMPRSS11F, TMTC1, TNFAIP8, TNFSF10, TNFSF11, TNFSF13B, TNFSF15, TNFSF4, TNIK, TNIP3, TNMD, TNNI3K, TNRC18, TNS1, TNS3, TNXB, TOMM5, TOP2B, TOR1AIP1, TOX, TOX4, TP53BP2, TP53I3, TP53RK, TPCN1, TPR, TRAFD1, TRAK1, TRAM1, TRANK1, TRAPPC1, TRDN, TREM1, TRERF1, TRIB1, TRIM11, TRIM13, TRIM17, TRIM24, TRIM34, TRIM37, TRIM5, TRIM56, TRIM6-TRIM34, TRIM63, TRIO, TRIOBP, TRMO, TRMT1L, TRO, TRPC4AP, TRPS1, TSFM, TSHZ3, TSPAN16, TSPAN18, TSPAN3, TSPAN8, TSSK4, TTC13, TTC21A, TTC28, TTC39A, TTC6, TTC7B, TTF2, TTLL3, TTLL5, TUBA1A, TUBA1C, TUBE1, TUBG1, TUBG2, TWIST1, TXLNB, TXNDC11, TYMS, TYW5, UBAC1, UBAC2, UBALD1, UBASH3B, UBE2B, UBE2D3, UBE2E1, UBE2E2, UBE2G1, UBE2O, UBL7, UBN1, UBR3, UBR4, UBR5, UBR7, UBXN2A, UCK2, UEVLD, ULK4, UNC5A, UPB1, UQCRHL, USF1, USF2, USP18, USP34, USP42, USP45, USP48, USP53, UST, UTP3, UVRAG, VAPA, VASH2, VAV3, VCAM1, VCL, VDAC2, VIM, VKORC1, VMP1, VPS13D, VPS25, VPS26C, VPS37B, VPS45, VPS4B, VPS53, VRK1, VSIR, VTI1B, VWA3B, VWA5B2, WAS, WASF2, WASHC4, WASHC5, WASL, WBP1L, WDFY1, WDFY2, WDR12, WDR26, WDR27, WDR35, WDR37, WEE2, WHAMM, WNT1, WNT10B, WNT5A, WTAP, WWC1, WWC2, WWP1, XIAP, XKR6, XPO1, XPOT, XRN1, XRN2, XRRA1, YIPF7, YME1L1, YPEL2, YTHDF2, ZBTB16, ZBTB33, ZBTB35, ZBTB44, ZC3H12C, ZCCHC10, ZCCHC4, ZCCHC7, ZDHHC11, ZDHHC11B, ZFAND3, ZFC3H1, ZFHX3, ZFYVE16, ZIC2, ZKSCAN3, ZMIZ1, ZMIZ2, ZMYND8, ZNF148, ZNF225, ZNF227, ZNF230, ZNF235, ZNF267, ZNF277, ZNF292, ZNF365, ZNF366, ZNF367, ZNF385C, ZNF385D, ZNF429, ZNF430, ZNF496, ZNF516, ZNF521, ZNF526, ZNF532, ZNF554, ZNF555, ZNF593, ZNF593OS, ZNF618, ZNF619, ZNF620, ZNF621, ZNF638, ZNF684, ZNF695, ZNF706, ZNF709, ZNF724, ZNF77, ZNF782, ZNF821, ZNF837, ZNF85, ZNF91, ZNRF3, ZSCAN21, ZSCAN22, ZSCAN26, ZSCAN31, ZSWIM6, ZXDC, ZYX
